Source: Rummagene, which extracts columns of genes from supplementary tables. Genes are given as human symbols even where the study used another organism, and not in the table's order.

Genes (1526): A2ML1, AADACL3, AADACL4, AADAT, ABCA12, ABCA4, ABCA8, ABCA9, ABCC12, ABCC9, ABCG8, ABI3BP, ACCSL, ACOX2, ACSBG2, ACSM2A, ACSM2B, ACSM4, ACSM5, ACTG2, ACTL8, ACTN2, ADAD2, ADAM11, ADAM12, ADAM2, ADAM32, ADAMTS12, ADAMTS18, ADAMTS20, ADAMTS8, ADAMTS9, ADAMTSL3, ADCY10, ADCY2, ADGB, ADGRD2, ADGRF1, ADGRF3, ADGRF5, ADGRG2, ADGRG4, ADGRV1, AFAP1L1, AFP, AGBL1, AGBL4, AGXT2, AHRR, AHSG, AICDA, AIF1, AIF1L, AIM2, AIPL1, AK8, AKR1C2, AKR1D1, AKR7L, ALB, ALDH1A3, ALDH1L1, ALDH1L2, ALDH3A1, ALDH7A1, ALK, ALLC, ALPG, AMER2, ANGPTL2, ANGPTL7, ANHX, ANK2, ANKFN1, ANKRD18B, ANKRD29, ANKRD34C, ANKRD62, ANKS4B, ANO1, ANO2, ANO4, ANTXR1, ANXA1, ANXA13, ANXA9, AOX1, APLN, APOB, APOL5, AQP2, AQP4, AQP6, AQP8, ARHGAP28, ARHGAP40, ARHGAP8, ARHGEF16, ARHGEF25, ARHGEF38, ARID3C, ARL5C, ARMC9, ARMH4, ARNT2, ARR3, ARSF, ARSL, ARTN, ASAP3, ASB11, ASB9, ASIC2, ASPA, ASS1, ATG10, ATP10B, ATP12A, ATP13A5, ATP1A2, ATP2C2, ATP5ME, ATP5MJ, ATP5PF, ATP6V0A4, ATP6V1B1, AXDND1, B3GALT5, B4GALNT2, BARX2, BATF2, BCAR3, BCAS1, BCL2A1, BCL6B, BCO1, BDKRB2, BEST3, BHMT, BHMT2, BMP7, BMPER, BMPR1B, BNC1, BPIFA3, BPIFB1, BPIFB3, BPIFB4, BPIFB6, BPIFC, BRDT, BTBD16, BTN1A1, BTNL2, C10orf53, C10orf67, C10orf90, C12orf56, C13orf42, C16orf46, C18orf63, C1QTNF2, C1QTNF7, C1S, C1orf141, C1orf226, C1orf87, C1orf94, C20orf203, C2CD4A, C2CD4D, C2orf72, C4BPB, C7, C7orf57, C8A, C8B, C9orf152, C9orf43, CA10, CA12, CA5A, CA7, CABP1, CACHD1, CACNA1B, CACNA1C, CACNA1S, CACNG2, CADM3, CADPS, CALB2, CALCR, CAMKV, CAP2, CAPN11, CAPN13, CAPN14, CAPN6, CAPN8, CARD16, CASR, CATSPERD, CATSPERT, CCDC158, CCDC190, CCDC197, CCDC200, CCDC27, CCDC3, CCDC33, CCDC40, CCDC60, CCDC63, CCN4, CCNB3, CD163L1, CD276, CD5L, CDC20B, CDC45, CDCA2, CDCP2, CDH13, CDH17, CDH5, CDH6, CDHR2, CDKL2, CDNF, CDO1, CECR2, CEL, CELA2B, CELA3B, CES5A, CFAP107, CFAP206, CFAP20DC, CFAP263, CFAP43, CFAP46, CFAP52, CFAP57, CFAP61, CFAP65, CFAP69, CFAP77, CFAP91, CFB, CFI, CFTR, CGNL1, CHDH, CHGA, CHIA, CHL1, CHRDL2, CHRM5, CHRNA5, CHRNA9, CHRNB4, CHST3, CIB2, CIB4, CIBAR2, CIDEA, CIMAP1A, CIMAP3, CIMIP5, CIROZ, CLC, CLCA2, CLCNKA, CLDN10, CLDN12, CLDN14, CLDN18, CLDN19, CLDN4, CLEC4D, CLIC6, CLMP, CLRN1, CLSTN2, CLUL1, CMPK2, CNBD2, CNDP1, CNGA1, CNGA2, CNGA3, CNKSR3, CNTN2, CNTNAP4, CNTNAP5, COBL, COL11A2, COL14A1, COL15A1, COL16A1, COL1A1, COL1A2, COL21A1, COL22A1, COL24A1, COL25A1, COL28A1, COL2A1, COL4A1, COL4A5, COL4A6, COL5A1, COL6A3, COL6A5, COL8A1, COMP, COX16, COX7C, CPA4, CPA5, CPA6, CPEB1, CPLX1, CPN1, CPS1, CPT1C, CPXM1, CPXM2, CPZ, CRB1, CRIPTO, CRNN, CRTAC1, CRYBB2, CRYM, CSMD2, CSRNP3, CSRP2, CST9, CSTA, CTCFL, CTNNA3, CTSV, CXCL12, CYP11A1, CYP11B1, CYP11B2, CYP19A1, CYP26B1, CYP27B1, CYP27C1, CYP2A6, CYP2E1, CYP2F1, CYP39A1, CYP3A43, CYP46A1, CYP4A11, CYP4A22, CYP4B1, CYP4F11, CYP4F2, CYP4F8, CYP4X1, CYS1, DAB2IP, DACT3, DAO, DAZL, DCC, DCDC1, DCDC2, DCDC2C, DCLK1, DCLK3, DCST2, DCT, DCX, DDAH1, DDR2, DDX25, DDX4, DENND2B, DEPDC4, DEUP1, DHRS2, DIO1, DIPK2B, DLG2, DLGAP2, DLL4, DLX5, DMBT1, DMBX1, DMC1, DMGDH, DMRT1, DNAH10, DNAH12, DNAH14, DNAH2, DNAH3, DNAH5, DNAH6, DNAH8, DNAH9, DNAI1, DNAI7, DNAJB13, DNAJB8, DNAJC22, DNAJC5G, DNASE1L3, DNER, DNMT3B, DOC2B, DOCK1, DQX1, DRC11, DRC11L, DRC3, DRD1, DSCAML1, DSG2, DSG3, DUSP9, DYNC1I1, DYTN, DZIP1, E2F7, EBF2, ECM2, ECRG4, ECT2L, EDA2R, EDNRB, EFCAB6, EFCAB8, EFEMP1, EFR3B, EGFLAM, EGFR, EHF, EIF4E1B, ELAVL4, ELMOD1, EMCN, EML1, EMP2, ENO4, ENPP1, ENPP6, ENPP7, EPB41L4B, EPCIP, EPHA10, EPHX4, EPN3, EPPIN, EPSTI1, ERBB3, ERBB4, ERC2, EREG, ERH, ERICH3, ERICH6B, ERN2, ERRFI1, ERVMER34-1, ESM1, ESR2, ESRP1, ESRRB, ESYT3, ETNPPL, ETV3L, ETV4, ETV5, EVX1, EXD1, EXOC3L4, EXTL1, EYA2, EYA4, F10, F11, FAM124A, FAM149A, FAM163A, FAM186A, FAM186B, FAM221B, FAM43B, FAM78B, FAM9A, FAM9B, FANCD2OS, FAT2, FAT3, FBLIM1, FBLN1, FBP2, FBXL2, FBXO15, FBXO27, FBXW10, FBXW12, FCAMR, FCGR1A, FCN2, FCRL4, FER1L5, FER1L6, FERMT1, FERMT2, FGD5, FGF1, FGF17, FGF9, FHAD1, FKBP10, FLG2, FLRT2, FOXE1, FOXF1, FOXN4, FOXP2, FRAS1, FREM1, FRG2C, FRMD5, FRMPD2, FRMPD4, FSD2, FST, FSTL4, FUT3, FUT5, FYB2, FZD4, GAB4, GABBR2, GABRB2, GABRB3, GABRE, GABRP, GABRQ, GABRR1, GAL, GALNT15, GALNT16, GALNT8, GALNTL5, GAPDHS, GARIN1B, GARNL3, GAS2L2, GCKR, GCM2, GCNT3, GDA, GDPD2, GDPD4, GGTLC1, GHRHR, GJA5, GJB3, GJB4, GJB5, GJC1, GJD2, GLDN, GLIS1, GLP2R, GLRA1, GLRA3, GLT8D2, GLYATL1, GMFG, GNG4, GOLGA6A, GP2, GPC3, GPD1, GPNMB, GPR12, GPR137C, GPR156, GPR158, GPR161, GPR173, GPR176, GPR179, GPR26, GPR39, GPR50, GPR83, GPRC5A, GPRC5C, GPRIN2, GRAMD2A, GRB7, GREB1L, GRHL2, GRHL3, GRIA1, GRID2, GRIK3, GRIN2A, GRM4, GRM5, GRM6, GRM8, GSDMC, GSG1, GSG1L, GUCY2C, GUCY2F, GYG2, GYS2, HABP2, HAP1, HAPLN4, HECW1, HEPHL1, HERC5, HFM1, HHIPL2, HHLA1, HHLA2, HIF3A, HMCN1, HMGA2, HMGB2, HMGCS2, HNF1B, HNF4A, HOGA1, HORMAD2, HOXB9, HOXC6, HPCA, HPDL, HPSE2, HRC, HRG, HRH1, HROB, HS6ST2, HSD17B2, HSPA12A, HSPB8, HSPE1, HTR1D, HTR2C, HTR3B, HTR4, HTR5A, HUNK, HYDIN, IFI44, IFI44L, IFI6, IFIT1, IFIT3, IFITM3, IGDCC3, IGF1, IGF2BP1, IGFBP5, IGFN1, IGLL1, IGLON5, IGSF1, IGSF21, IGSF5, IGSF9, IL13, IL17D, IL17RC, IL17RD, IL17RE, IL22RA1, IL23R, IL36R, ILDR2, INA, INHA, INMT, INSRR, INSYN2A, IQCH, IQGAP3, IRAK1BP1, ISG15, ISLR, ISX, ITGA11, ITGA8, ITIH2, ITIH3, ITIH5, ITIH6, ITPRID1, IYD, IZUMO1, JCAD, KANK4, KASH5, KBTBD12, KCNB1, KCNE4, KCNG4, KCNJ9, KCNK1, KCNK10, KCNK16, KCNK17, KCNK3, KCNS2, KCNU1, KCTD19, KDR, KIAA1210, KIAA1217, KIAA1549L, KIAA1755, KIF17, KIF6, KIRREL1, KLB, KLF17, KLHL13, KLHL31, KLHL38, KLK10, KLK2, KLK6, KNCN, KPNA7, KRT12, KRT14, KRT15, KRT16, KRT25, KRT27, KRT28, KRT3, KRT31, KRT33A, KRT33B, KRT34, KRT36, KRT37, KRT38, KRT4, KRT40, KRT5, KRT6A, KRT6B, KRT6C, KRT7, KRT74, KRT76, KRT78, KRT81, KRT82, KRT84, KRTAP5-9, KSR2, LACTBL1, LAD1, LAMA1, LAMA3, LAMA4, LAMB4, LAMC2, LAMC3, LAMP3, LARP6, LBP, LCA5L, LCTL, LDB2, LDB3, LDHC, LGI2, LGI3, LGR5, LHCGR, LHX6, LHX9, LIFR, LIMCH1, LINGO1, LINGO2, LINGO4, LIPG, LMO1, LMX1B, LNP1, LONRF2, LPIN3, LPO, LRGUK, LRIG3, LRIT1, LRP2, LRP4, LRRC15, LRRC2, LRRC36, LRRC49, LRRC55, LRRC74A, LRRN3, LRTM2, LSM3, LTK, LVRN, LY6E, LY6K, LYPD6, LYPD6B, MAB21L4, MAGEA11, MAOB, MAP1B, MAP3K19, MAP6, MAPT, MARVELD3, MASP1, MASP2, MAT1A, MATCAP2, MATN2, MATN4, MB, MCM10, MDGA2, MEGF10, MEGF11, MEP1A, MET, MFAP2, MFAP5, MID1, MINDY4, MLIP, MLPH, MLXIPL, MMD2, MMP13, MMP2, MMP28, MOBP, MOCOS, MOG, MOGAT2, MPP2, MPP3, MPP4, MPPED1, MPPED2, MRAP, MRO, MROH2B, MROH8, MROH9, MS4A10, MS4A15, MS4A4A, MS4A8, MST1R, MTUS2, MUC13, MUC16, MUC17, MUC19, MUC22, MX1, MYADML2, MYBPC1, MYCBPAP, MYH1, MYH13, MYH15, MYH2, MYH4, MYH6, MYH7, MYH8, MYL6, MYLK2, MYLK4, MYMK, MYO18B, MYO1A, MYO1H, MYO3A, MYOM3, MYOZ3, MYPN, MYRFL, MYRIP, MYT1, MYT1L, NAT16, NAV2, NCKAP5, NCMAP, NCS1, NDUFA1, NDUFB3, NDUFS5, NECTIN4, NEFM, NEK2, NEK5, NEUROD2, NFASC, NID2, NKAIN1, NKAIN2, NKAIN4, NKPD1, NLRP10, NLRP11, NLRP13, NLRP14, NLRP4, NLRP5, NLRP7, NLRP8, NLRP9, NNMT, NOS1, NOS2, NOSTRIN, NOVA1, NOX5, NPAS2, NPHP1, NPHS1, NPNT, NPR1, NPR3, NPTX1, NR1I2, NR2E3, NR4A3, NR5A2, NRAP, NRCAM, NRG4, NRK, NRSN1, NSG2, NTF3, NTM, NTRK2, NTRK3, NTSR2, NUP210L, NUTM1, NWD1, NXN, OAS1, OAS2, OAS3, OCLN, ODAD2, OIT3, OLFML2A, OLFML3, ONECUT2, OPALIN, OPCML, OR7D2, OTOA, OTOP1, OTOP2, OTUB2, OTUD7A, P4HA3, PADI1, PADI3, PADI6, PAEP, PAK5, PALD1, PALM2AKAP2, PAPPA, PAQR5, PARD6G, PARVA, PASD1, PAX4, PAX7, PBK, PCARE, PCDH19, PCDHA2, PCDHB16, PCDHB4, PCDHGA8, PCK1, PCOLCE2, PCSK1, PCSK2, PDE10A, PDE11A, PDE1C, PDE6A, PDE6C, PDE8B, PDGFRA, PDILT, PDLIM3, PDPN, PDYN, PDZRN4, PEBP4, PEG3, PEX5L, PFKFB1, PGC, PGLYRP4, PHF21B, PHGDH, PHKA1, PHLDB1, PHYHIP, PIERCE1, PIEZO2, PIMREG, PIR, PIRT, PITPNM3, PIWIL1, PIWIL2, PIWIL3, PKD1L2, PKDREJ, PKHD1, PKNOX2, PLA1A, PLA2G2C, PLA2G2D, PLA2G2F, PLA2G3, PLA2G4D, PLA2G4E, PLA2G5, PLA2R1, PLCB4, PLCE1, PLD5, PLEKHA4, PLEKHA6, PLEKHG4B, PLEKHH2, PLEKHS1, PLG, PLIN1, PLP1, PLPP2, PLPP4, PLS3, PNLDC1, PNMA5, PNMA8A, PNPLA3, POPDC1, POU2F3, POU3F1, POU3F2, POU6F2, PPBP, PPEF1, PPEF2, PPIL6, PPP1R1A, PPP4R4, PRAC2, PRAME, PRAMEF1, PRAMEF12, PRDM12, PRDM16, PRDM7, PRELP, PRIMA1, PRKAA2, PRKAG3, PRMT8, PRND, PRODH2, PROM1, PROZ, PRR18, PRRG3, PRRX1, PRSS54, PRSS55, PRTG, PSCA, PSG2, PSG3, PSG5, PSG8, PSMA4, PSORS1C1, PTCHD1, PTPN21, PTPN3, PTPRB, PTPRD, PTPRT, PTPRU, PYGO1, R3HDML, RAB3B, RAI14, RANBP17, RAPGEF4, RASD2, RASL10B, RASL12, RASSF8, RBFOX1, RBFOX2, RBFOX3, RBP4, RBPJL, RD3, REEP1, REG4, RELN, REM1, REN, RERG, RFLNA, RFX4, RFX8, RGPD3, RGS11, RGS22, RGSL1, RHAG, RHBDF1, RHBDL2, RHBDL3, RHBG, RHO, RHPN2, RIMKLA, RIMS4, RLBP1, RNASE2, RNASE3, RNF128, RNF150, RNF17, RNF212, RNF212B, ROPN1B, ROR2, ROS1, RPL23, RPL26, RPL34, RPS24, RSAD2, RSPO1, RTBDN, RTL1, RTL9, RXFP1, RXFP2, RXRG, RYR3, S100A12, S100A2, S100A8, SACK1C, SAG, SAGE1, SALL4, SAXO2, SCAND3, SCEL, SCG5, SCN10A, SCN11A, SCN1A, SCN2A, SCN3B, SCNN1B, SCNN1G, SCTR, SCUBE1, SCUBE2, SEC14L6, SEC16B, SEL1L2, SEMA6D, SERPINA12, SERPINA3, SERPINA5, SERPINB13, SERPINE3, SERPING1, SERTAD4, SFTPA2, SGCA, SGK2, SH2D4A, SH2D5, SH3D19, SHANK2, SHC4, SHCBP1L, SHISA6, SHISA9, SHISAL1, SHROOM2, SIM2, SIX4, SLC12A3, SLC12A5, SLC12A8, SLC13A2, SLC13A3, SLC13A5, SLC14A2, SLC15A1, SLC16A12, SLC16A2, SLC16A9, SLC17A3, SLC17A4, SLC17A8, SLC19A3, SLC1A1, SLC22A10, SLC22A24, SLC22A25, SLC22A3, SLC22A7, SLC22A8, SLC24A5, SLC25A41, SLC26A3, SLC26A4, SLC26A5, SLC26A9, SLC28A2, SLC2A7, SLC30A10, SLC30A4-AS1, SLC30A8, SLC35F1, SLC35F4, SLC36A2, SLC36A3, SLC38A8, SLC44A3, SLC45A2, SLC47A2, SLC4A10, SLC4A9, SLC52A3, SLC5A1, SLC5A11, SLC5A12, SLC5A4, SLC6A1, SLC6A13, SLC6A17, SLC6A2, SLC6A20, SLC6A5, SLC7A14, SLC7A2, SLC7A3, SLC9A2, SLC9A4, SLC9C2, SLCO2A1, SLFNL1, SLITRK2, SMAD6, SMC1B, SMOC1, SMOC2, SMYD1, SNAP25, SNRPD1, SNTG2, SNX31, SOHLH1, SORBS2, SORCS1, SOX1, SOX9, SPACA3, SPAG17, SPATA3, SPATA31E1, SPATA31G1, SPDEF, SPHKAP, SPINK5, SPIRE2, SPMAP2, SPO11, SPPL2C, SRL, SRP14, SRPX, SRPX2, SSC4D, SSUH2, ST18, ST6GALNAC5, ST8SIA2, ST8SIA5, STAB2, STAC2, STAR, STARD13, STEAP2, STK31, STK32A, STK32B, STK33, STMN4, STOX2, STRA6, SULT1C2, SULT4A1, SUN3, SUN5, SV2B, SV2C, SVEP1, SVOP, SVOPL, SYCE1, SYN3, SYNDIG1, SYNDIG1L, SYT12, SYT13, SYT14, SYT6, SYT9, TACR1, TAF7L, TANC1, TAT, TBATA, TBC1D21, TBC1D26, TBX1, TBX20, TBX4, TBX5, TCF23, TCHH, TCP11, TDRD1, TDRD12, TEAD1, TEKT1, TEKT3, TERB1, TEX11, TEX14, TEX15, TEX35, TF, TFAP2A, TGM4, TGM5, TGM6, TGM7, THAP10, THSD4, THSD7A, THSD7B, THY1, TICRR, TIE1, TIMP3, TINAGL1, TINCR, TJP1, TLCD5, TLL2, TLN2, TM6SF2, TMA7, TMC1, TMC2, TMC3, TMC7, TMCO5A, TMEM130, TMEM132B, TMEM151B, TMEM163, TMEM171, TMEM213, TMEM247, TMEM266, TMEM98, TMPRSS2, TMPRSS4, TNC, TNFAIP6, TNN, TNNI1, TNR, TOMM7, TOPAZ1, TOX3, TPD52L1, TPH1, TPH2, TPTE2, TRIM15, TRIM29, TRIM31, TRIM42, TRIM55, TRIM63, TRIM67, TRIP13, TRPC5, TRPC7, TRPM1, TRPM8, TRPV3, TRPV5, TRPV6, TSBP1, TSKU, TSLP, TSPAN1, TSPAN11, TSPAN12, TTC23, TTLL10, TTLL2, TTLL6, TULP1, TXN, TXNRD3, UCHL1, UGT3A1, UGT3A2, UMOD, UNC13A, UNC13C, UNC45B, UNC5D, UNC79, UNC80, UNC93A, UPK1B, UQCRB, USP26, USP43, UTS2B, VASH2, VAT1L, VIPR2, VN1R1, VSTM2A, VSTM4, VSX1, VTCN1, VWA3A, VWA5B1, WDR64, WDR72, WDR87, WDR88, WDR93, WFDC3, WIPF3, WNK3, WNK4, WNT8B, WNT9B, WSCD1, WSCD2, WT1, WWC1, XAF1, XIRP1, XKR5, YBX2, YOD1, ZAN, ZDHHC22, ZMAT4, ZNF334, ZNF454, ZNF488, ZNF492, ZNF534, ZNF560, ZNF578, ZNF667, ZNF677, ZNF704, ZP1, ZP2, ZPLD1, ZYG11A
Column: 1471-2105-16-S13-S10-S5.xlsx-Gene_trim_no_remDup_all-SEMA3F
Caption: correlation coefficient with the microarray gene expression data (Table 1 Additional Files 4 and **5**)  Additional File 5Differentially expressed genes in the trimmed RNA-seq data, and the results of KEGG/GO/Reactome pathway enrichment analyses identified in each data preprocessing step. Each worksheet contains step-specific alignment statistics, abbreviations are the same as in the Additional File 2  Click here for file

Genes (1580): A2ML1, AADACL3, AADACL4, AADAT, ABCA12, ABCA4, ABCA8, ABCA9, ABCC12, ABCC9, ABCG8, ABI3BP, ACCSL, ACE2, ACOT12, ACOX2, ACR, ACSBG2, ACSM2A, ACSM2B, ACSM4, ACSM5, ACTG2, ACTL8, ACTN2, ADAD2, ADAM11, ADAM12, ADAM32, ADAMTS12, ADAMTS18, ADAMTS20, ADAMTS8, ADAMTS9, ADAMTSL3, ADCY10, ADCY2, ADCY6, ADGB, ADGRD2, ADGRF1, ADGRF3, ADGRF4, ADGRF5, ADGRG2, ADGRG4, ADGRV1, ADIG, AFAP1L1, AFP, AGBL1, AGBL4, AGXT2, AHRR, AHSG, AICDA, AIF1, AIF1L, AIM2, AIPL1, AK7, AK8, AKR1C2, AKR1D1, ALB, ALDH1A3, ALDH1L1, ALDH1L2, ALDH3A1, ALDH7A1, ALK, ALLC, ALPG, AMHR2, ANGPTL2, ANGPTL7, ANHX, ANK2, ANKFN1, ANKRD18B, ANKRD29, ANKRD34C, ANKRD62, ANKS4B, ANO1, ANO2, ANO4, ANTXR1, ANXA1, ANXA13, ANXA9, AOX1, APLN, APOB, APOL5, AQP2, AQP4, AQP6, AQP8, ARHGAP28, ARHGAP40, ARHGEF15, ARHGEF16, ARHGEF25, ARHGEF33, ARHGEF38, ARID3C, ARL5C, ARMC9, ARNT2, ARR3, ARSF, ARSL, ARTN, ASAP3, ASB11, ASB9, ASIC2, ASS1, ATG10, ATP10B, ATP12A, ATP13A5, ATP1A2, ATP2C2, ATP5ME, ATP5MJ, ATP5PF, ATP6V0A4, ATP6V1B1, AXDND1, B3GALT5, B3GNT6, B4GALNT2, BAALC, BARX2, BATF2, BCAS1, BCL2A1, BCL6B, BCO1, BDKRB2, BEST3, BHMT, BHMT2, BMP7, BMPER, BMPR1B, BNC1, BPIFA2, BPIFA3, BPIFB1, BPIFB3, BPIFB4, BPIFB6, BPIFC, BRDT, BTBD16, BTN1A1, BTNL2, C10orf53, C10orf90, C12orf56, C16orf46, C18orf63, C19orf81, C1QTNF7, C1S, C1orf226, C1orf87, C1orf94, C20orf203, C22orf42, C2CD4A, C2CD4D, C2orf72, C6orf132, C7, C7orf57, C8A, C8B, C9orf43, CA10, CA12, CA5A, CA7, CABP1, CACHD1, CACNA1B, CACNA1C, CACNA1S, CADM3, CADPS, CALB2, CALCA, CALCR, CALHM5, CAMKV, CAP2, CAPN11, CAPN13, CAPN14, CAPN6, CAPN8, CARD16, CASR, CATSPERD, CATSPERT, CCDC110, CCDC158, CCDC197, CCDC200, CCDC27, CCDC3, CCDC33, CCDC38, CCDC40, CCDC60, CCDC63, CCDC68, CCDC81, CCN4, CCNB3, CD163L1, CD1E, CD207, CD276, CD5L, CDC20B, CDC45, CDCA2, CDCP2, CDH13, CDH17, CDH6, CDKL2, CDNF, CDO1, CDON, CEACAM20, CECR2, CEL, CELA2B, CELA3B, CES3, CES5A, CFAP107, CFAP206, CFAP20DC, CFAP251, CFAP263, CFAP43, CFAP52, CFAP57, CFAP61, CFAP69, CFAP77, CFAP91, CFB, CFI, CGNL1, CGREF1, CHDH, CHGA, CHGB, CHIA, CHL1, CHRDL2, CHRNA5, CHRNA7, CHRNA9, CHRNB3, CHRNB4, CHST3, CIB2, CIB4, CIBAR2, CIDEA, CIMAP1A, CIMAP3, CIMIP5, CIROZ, CLC, CLCA2, CLCNKA, CLDN10, CLDN14, CLDN18, CLDN19, CLDN4, CLEC4D, CLIC6, CLMP, CLSTN2, CLUL1, CMPK2, CNBD2, CNDP1, CNGA1, CNGA2, CNGA3, CNKSR3, CNTN2, CNTNAP4, CNTNAP5, COBL, COL11A2, COL14A1, COL15A1, COL16A1, COL1A1, COL1A2, COL21A1, COL22A1, COL24A1, COL25A1, COL28A1, COL2A1, COL4A1, COL4A5, COL4A6, COL5A1, COL6A3, COL6A5, COL8A1, COX16, COX7B, COX7C, CPA4, CPA5, CPA6, CPEB1, CPLX1, CPN1, CPS1, CPT1C, CPXM1, CPXM2, CPZ, CRB1, CRIPTO, CRNN, CRYBB2, CRYM, CSMD2, CSRNP3, CSRP2, CST9, CSTA, CTCFL, CTNNA3, CTSV, CXCL12, CYP11A1, CYP11B1, CYP11B2, CYP19A1, CYP26B1, CYP27B1, CYP27C1, CYP2A6, CYP2E1, CYP39A1, CYP3A4, CYP3A43, CYP46A1, CYP4A11, CYP4A22, CYP4B1, CYP4F11, CYP4F2, CYP4F8, CYP4X1, CYP8B1, CYS1, DAB2IP, DAO, DAZL, DCC, DCDC1, DCDC2, DCDC2C, DCLK1, DCLK3, DCST2, DCT, DCX, DDAH1, DDR2, DDX25, DDX4, DENND2B, DEPDC4, DEUP1, DHRS2, DIO1, DIPK2B, DLGAP2, DLL4, DLX5, DMBT1, DMC1, DMRT1, DNAH10, DNAH12, DNAH14, DNAH2, DNAH3, DNAH5, DNAH6, DNAH8, DNAH9, DNAI1, DNAI7, DNAJB13, DNAJB8, DNAJC22, DNAJC5G, DNASE1L3, DNER, DNMT3B, DOC2B, DOCK1, DQX1, DRC11, DRC11L, DRC3, DRD1, DSCAML1, DSG2, DSG3, DUOX2, DUSP9, DYNC1I1, DYNLT5, DYTN, DZIP1, E2F7, EBF2, ECM2, ECRG4, ECT2L, EDA2R, EDNRB, EFCAB6, EFCAB8, EFEMP1, EFR3B, EGFL6, EGFR, EHF, EIF4E1B, ELMOD1, EML1, EMP2, ENO4, ENPP1, ENPP6, ENPP7, EPB41L4B, EPCIP, EPHA10, EPHX4, EPPIN, EPSTI1, ERBB3, ERBB4, ERC2, EREG, ERH, ERICH6B, ERN2, ERRFI1, ESM1, ESRP1, ESRRB, ESYT3, ETNPPL, ETV3L, ETV4, ETV5, EVX1, EXD1, EXOC3L4, EXTL1, EYA2, EYA4, F10, F11, FABP6, FAM124A, FAM149A, FAM163A, FAM186A, FAM186B, FAM221B, FAM43B, FAM78B, FAM9B, FAT2, FAT3, FBLIM1, FBLN1, FBP2, FBXL2, FBXO27, FBXO47, FBXW10, FBXW12, FCAMR, FCGR1A, FCN2, FCRL4, FER1L5, FER1L6, FERMT1, FERMT2, FGD5, FGF1, FGF17, FGF9, FGFR4, FHAD1, FKBP10, FLG2, FLRT2, FNDC8, FOXE1, FOXF1, FOXN4, FOXP2, FRAS1, FREM1, FRG2C, FRMD5, FRMD7, FRMPD1, FRMPD2, FSD2, FST, FSTL4, FXYD3, FZD4, GAB4, GABBR2, GABRA3, GABRB2, GABRB3, GABRE, GABRP, GABRQ, GABRR1, GAL, GALNT15, GALNT16, GALNT8, GALNTL5, GAPDHS, GARIN1B, GARIN4, GARNL3, GAS2L2, GCKR, GCM2, GCNT3, GDA, GDPD2, GDPD4, GGTLC1, GHRHR, GINS4, GJA3, GJA5, GJB3, GJB4, GJB5, GJC1, GJD2, GLDN, GLIS1, GLP2R, GLRA1, GLT8D2, GMFG, GNG4, GOLGA6A, GP2, GPC3, GPD1, GPNMB, GPR12, GPR139, GPR156, GPR158, GPR173, GPR176, GPR179, GPR26, GPR50, GPR83, GPRC5A, GPRC5C, GPRIN2, GRAMD2A, GRB7, GREB1, GREB1L, GRHL2, GRHL3, GRIA1, GRID2, GRIK3, GRIN2A, GRM4, GRM5, GRM6, GRM7, GRM8, GSDMC, GSG1, GSG1L, GUCY2C, GUCY2F, GXYLT2, GYG2, GYS2, HABP2, HAP1, HAPLN4, HECW1, HEPHL1, HERC5, HFM1, HHIP, HHLA1, HHLA2, HIF3A, HMCN1, HMGA2, HMGB2, HMGCS2, HNF1B, HNF4A, HOGA1, HORMAD2, HOXB9, HOXC6, HPCA, HPDL, HPSE2, HPX, HRC, HRH1, HROB, HS6ST2, HSD17B2, HSPA12A, HSPE1, HTR1D, HTR2C, HTR4, HTR5A, HUNK, HYDIN, IFI44, IFI44L, IFI6, IFIT1, IFIT3, IFITM3, IGDCC3, IGF2BP1, IGFBP5, IGFN1, IGLL1, IGLON5, IGSF1, IGSF21, IGSF9, IL13, IL17D, IL17RC, IL17RD, IL17RE, IL22RA1, IL23R, IL36R, ILDR2, INA, INHA, INMT, INSRR, INSYN2A, IQCH, IQGAP3, IQUB, IRAK1BP1, ISG15, ISLR, ISX, ITGA11, ITGA8, ITIH2, ITIH3, ITIH5, ITIH6, ITPRID1, IYD, IZUMO1, JCAD, KANK4, KASH5, KBTBD12, KCNB1, KCNE4, KCNG4, KCNH5, KCNJ6, KCNJ9, KCNK1, KCNK10, KCNK16, KCNK17, KCNK3, KCNS2, KCNS3, KCNU1, KCTD19, KDR, KIAA1210, KIAA1217, KIAA1549L, KIAA1755, KIF17, KIF18B, KIF6, KIR2DL4, KIRREL1, KLB, KLF17, KLHL10, KLHL13, KLHL31, KLHL38, KLK10, KLK2, KLK6, KNCN, KNG1, KPNA7, KRT12, KRT13, KRT14, KRT15, KRT16, KRT24, KRT25, KRT27, KRT28, KRT3, KRT31, KRT33A, KRT33B, KRT34, KRT36, KRT37, KRT38, KRT4, KRT40, KRT5, KRT6A, KRT6B, KRT6C, KRT7, KRT74, KRT76, KRT78, KRT81, KRT82, KRT84, KRTAP5-9, KSR2, LACTBL1, LAD1, LAMA1, LAMA3, LAMA4, LAMB4, LAMC2, LAMC3, LAMP3, LARP6, LBP, LCA5L, LCTL, LDB2, LDB3, LDHC, LDLRAD1, LGI2, LGI3, LGR5, LHCGR, LHFPL6, LHX6, LHX9, LIFR, LIMCH1, LIN28B, LINGO1, LINGO2, LINGO4, LIPG, LMO1, LMX1B, LNP1, LONRF2, LPIN3, LPO, LRGUK, LRIG3, LRIT1, LRIT2, LRP2, LRP2BP, LRP4, LRRC15, LRRC2, LRRC36, LRRC49, LRRC55, LRRC74A, LRRN3, LRTM2, LSM3, LTK, LURAP1, LVRN, LY6E, LY6K, LYPD6, LYPD6B, MAB21L4, MAGEA11, MAGEC1, MAOB, MAP1B, MAP3K19, MAP6, MAPK12, MAPT, MARVELD3, MASP1, MASP2, MAT1A, MATCAP2, MATN2, MATN3, MATN4, MB, MC2R, MDGA2, MEGF10, MEGF11, MEP1A, MET, MFAP2, MID1, MINDY4, MIPOL1, MLIP, MLPH, MLXIPL, MMD2, MMP2, MMP28, MMRN2, MOBP, MOCOS, MOG, MOGAT2, MPP2, MPP3, MPP4, MPPED1, MPPED2, MRAP, MRO, MROH2B, MROH8, MROH9, MS4A10, MS4A15, MS4A4A, MS4A8, MST1R, MT3, MTUS2, MUC13, MUC16, MUC17, MUC19, MUC22, MX1, MYBPC1, MYCBPAP, MYH1, MYH13, MYH15, MYH2, MYH4, MYH6, MYH7, MYH8, MYL6, MYLK2, MYLK4, MYMK, MYO18B, MYO1A, MYO1H, MYO3A, MYOM3, MYOZ3, MYPN, MYRFL, MYRIP, MYT1, MYT1L, NALCN, NAT16, NAV2, NCKAP5, NCMAP, NCS1, NDST3, NDUFA1, NDUFB3, NDUFS4, NDUFS5, NECTIN4, NEFM, NEK2, NEK5, NES, NEUROD2, NFASC, NID2, NKAIN1, NKAIN2, NKAIN4, NLRP11, NLRP13, NLRP14, NLRP4, NLRP5, NLRP7, NLRP8, NLRP9, NMUR2, NNMT, NOS1, NOS1AP, NOS2, NOSTRIN, NOVA1, NOX5, NPAP1, NPAS2, NPHP1, NPHS1, NPNT, NPPA, NPR1, NPR3, NPTX1, NPY1R, NR1I2, NR2E3, NR4A3, NR5A1, NR5A2, NRAP, NRCAM, NRG4, NRK, NRSN1, NSG2, NTF3, NTM, NTRK2, NTRK3, NTSR2, NUP210L, NUTM1, NWD1, NXN, OAS1, OAS2, OAS3, OCLN, ODAD2, OGN, OIT3, OLFML2A, OLFML3, ONECUT2, OPALIN, OPCML, OPN5, OTOA, OTOP1, OTOP2, OTUB2, OTUD7A, OVOL2, P3H2, P4HA3, PADI1, PADI3, PADI6, PAEP, PAK5, PALD1, PALM2AKAP2, PAPPA, PAQR5, PARD6G, PARVA, PASD1, PAX4, PAX7, PBK, PCDH19, PCDHA2, PCDHB16, PCDHB4, PCDHGA8, PCK1, PCOLCE2, PCSK1, PCSK2, PDE10A, PDE11A, PDE1C, PDE6A, PDE6C, PDE8B, PDGFRA, PDILT, PDLIM3, PDPN, PDYN, PDZRN4, PEBP4, PEG3, PEX5L, PFKFB1, PGC, PGCKA1, PGLYRP4, PHF21B, PHGDH, PHKA1, PHLDB1, PHYHIP, PIERCE1, PIEZO2, PIMREG, PIR, PIRT, PITPNM3, PIWIL1, PIWIL2, PIWIL3, PKD1L2, PKDREJ, PKHD1, PKNOX2, PLA1A, PLA2G2A, PLA2G2C, PLA2G2D, PLA2G2F, PLA2G3, PLA2G4D, PLA2G4E, PLA2G5, PLA2R1, PLCB4, PLCE1, PLD5, PLEKHA4, PLEKHA6, PLEKHG4B, PLEKHH2, PLEKHS1, PLG, PLIN1, PLP1, PLPP2, PLPP4, PLS3, PNLDC1, PNLIPRP1, PNMA5, PNMA8A, PNPLA3, POPDC1, POU2F3, POU3F1, POU3F2, POU6F2, PPBP, PPEF1, PPEF2, PPIL6, PPM1E, PPM1J, PPP1R1A, PPP1R42, PPP2R2C, PPP4R4, PRAC2, PRAME, PRAMEF1, PRAMEF12, PRB2, PRDM12, PRDM16, PRDM7, PRELP, PRIMA1, PRKAA2, PRKAG3, PRMT8, PRND, PRODH2, PROM1, PROZ, PRR18, PRRG3, PRRX1, PRSS54, PRSS55, PRTG, PSG2, PSG5, PSG8, PSMA4, PSORS1C1, PTCHD1, PTPN21, PTPN3, PTPRB, PTPRD, PTPRT, PTPRU, PYGO1, R3HDML, RAB3B, RAD21L1, RAET1E, RAI14, RANBP17, RANBP3L, RAPGEF4, RASD2, RASL10B, RASL12, RASSF8, RBFOX1, RBFOX2, RBFOX3, RBP4, RBPJL, RD3, RDH12, REEP1, REG4, RELN, REM1, REN, RERG, RFLNA, RFX4, RFX8, RGPD3, RGS11, RGS22, RGSL1, RHAG, RHBDF1, RHBDL3, RHBG, RHO, RHPN2, RIMKLA, RIMS4, RLBP1, RNASE2, RNASE3, RNF128, RNF150, RNF17, RNF212, RNF212B, ROPN1, ROPN1B, ROR2, ROS1, RPL23, RPL26, RPL34, RPS24, RPTN, RSAD2, RSPO1, RTBDN, RTL1, RTL9, RXFP1, RXFP2, RXRG, RYR3, S100A12, S100A2, S100A8, SACK1C, SAG, SAGE1, SALL4, SAXO2, SCAND3, SCEL, SCG5, SCHIP1, SCN10A, SCN11A, SCN1A, SCN2A, SCN3B, SCNN1B, SCNN1G, SCTR, SCUBE1, SEC14L6, SEC16B, SEL1L2, SELE, SEMA6D, SERPINA10, SERPINA11, SERPINA12, SERPINA3, SERPINA5, SERPINB13, SERPINE3, SERPING1, SERTAD4, SFTPA2, SGCA, SGCG, SGK2, SH2D4A, SH2D5, SH3D19, SHANK2, SHC4, SHCBP1L, SHISA6, SHISA9, SHISAL1, SHROOM2, SIM2, SLC12A5, SLC13A2, SLC13A3, SLC13A5, SLC14A2, SLC15A1, SLC16A2, SLC16A9, SLC17A3, SLC17A4, SLC17A8, SLC19A3, SLC1A1, SLC22A10, SLC22A3, SLC22A7, SLC22A8, SLC24A5, SLC25A18, SLC25A41, SLC26A3, SLC26A4, SLC26A5, SLC26A9, SLC28A1, SLC28A2, SLC2A2, SLC2A7, SLC30A10, SLC30A8, SLC35F1, SLC35F4, SLC36A2, SLC36A3, SLC38A8, SLC39A12, SLC44A3, SLC45A2, SLC47A2, SLC4A10, SLC4A9, SLC52A3, SLC5A1, SLC5A12, SLC5A4, SLC5A9, SLC6A1, SLC6A13, SLC6A17, SLC6A2, SLC6A20, SLC6A5, SLC7A14, SLC7A2, SLC7A3, SLC9A2, SLC9A4, SLC9C2, SLCO1A2, SLCO2A1, SLFNL1, SLITRK2, SMAD6, SMC1B, SMOC1, SMOC2, SMYD1, SNAP25, SNRPD1, SNTG2, SNX31, SOHLH1, SORBS2, SORCS1, SOX1, SOX9, SPAG17, SPARCL1, SPATA3, SPATA31E1, SPATA31G1, SPATA31H1, SPDEF, SPHKAP, SPINK5, SPIRE2, SPMAP2, SPO11, SPPL2C, SRL, SRP14, SRPX, SRPX2, SSC4D, SSUH2, ST18, ST6GALNAC5, ST8SIA2, ST8SIA5, STAB2, STAC2, STAR, STARD13, STEAP2, STK31, STK32A, STK32B, STMN4, STOX2, STRA6, SULT1C2, SULT4A1, SUN5, SUSD5, SV2B, SV2C, SVEP1, SVOP, SVOPL, SYCE1, SYN3, SYNDIG1, SYNDIG1L, SYT12, SYT13, SYT14, SYT6, SYT9, SYTL5, TACR1, TAF7L, TANC1, TAT, TBATA, TBC1D21, TBC1D26, TBX1, TBX20, TBX4, TBX5, TCF23, TCHH, TCP11, TDRD1, TDRD12, TEAD1, TECTB, TEKT1, TEKT3, TERB1, TEX11, TEX14, TEX15, TEX35, TF, TFAP2A, TGM4, TGM5, TGM6, TGM7, THAP10, THSD4, THSD7A, THSD7B, THY1, TICRR, TIE1, TIMP3, TINAGL1, TINCR, TJP1, TLCD5, TLL2, TLN2, TM6SF2, TMA7, TMC1, TMC2, TMC3, TMC7, TMEM125, TMEM130, TMEM132B, TMEM151B, TMEM17, TMEM171, TMEM213, TMEM233, TMEM247, TMEM266, TMEM98, TMPRSS11A, TMPRSS2, TMPRSS4, TNC, TNFAIP6, TNFRSF11A, TNN, TNNI1, TNR, TOMM7, TOPAZ1, TOX3, TPH1, TPH2, TRIM15, TRIM29, TRIM31, TRIM42, TRIM55, TRIM63, TRIM67, TRIP13, TRMT9B, TRPC5, TRPC7, TRPM1, TRPM8, TRPV3, TRPV5, TRPV6, TSBP1, TSKU, TSLP, TSPAN1, TSPAN11, TSPAN12, TTC23, TTLL6, TUBA3E, TUBA4B, TULP1, TXN, TXNRD3, UCHL1, UGT3A1, UGT3A2, UMOD, UNC13A, UNC13C, UNC45B, UNC5D, UNC79, UNC80, UNC93A, UPK1B, UQCRB, USP26, USP29, USP43, USP51, VASH2, VAT1L, VIPR2, VN1R1, VSIG10L, VSTM2A, VSTM4, VSX1, VTCN1, VWA3A, VWA5B1, WDR31, WDR64, WDR72, WDR87, WDR88, WDR93, WFDC3, WIPF3, WNK3, WNK4, WNT8B, WNT9B, WSCD1, WSCD2, WT1, WWC1, XAF1, XDH, XIRP1, XKR5, YBX2, YOD1, ZAN, ZDHHC15, ZDHHC22, ZMAT4, ZNF233, ZNF334, ZNF454, ZNF488, ZNF492, ZNF534, ZNF560, ZNF578, ZNF667, ZNF677, ZNF704, ZNF705G, ZP1, ZP2, ZPLD1, ZSCAN5C, ZYG11A
Column: 1471-2105-16-S13-S10-S5.xlsx-Gene_trim_no_remDup_75-CFTR

Paper: PMC4597324 (part 1 of 10)
